Source: Rummagene, which extracts columns of genes from supplementary tables. Genes are given as human symbols even where the study used another organism, and not in the table's order.

Genes (17): IL6ST, CARD14, FLG, WAS, MALT1, PGM3, CARMIL2, CARD11, DOCK8, ERBIN, FOXP3, ZNF341, SPINK5, TYK2, IL6R, WIPF1, ARPC1B
Column: fped-13-1670623.nxml-Table_1-Gene

Genes (5): WAS, DOCK8, FLG, STAT3, SPINK5
Column: fped-13-1670623.nxml-Table_2-Gene

Paper: PMC12575195
